Paper: PMC9886283 (part 149 of 238)
Gene lists read by software from the paper's tables and supplementary files (Rummagene). Names were converted to human gene symbols, whatever the organism studied; row order is not kept.

Column: Table1.XLSX-target_module_dn_symbol-Unnamed_105
Caption: Click here for additional data file
Genes (2457): AAAS AAGAB AAMDC AAR2 AARS1 ABCC3 ABCC9 ABCD1 ABCF3 ABL1 ABLIM3 ABRAXAS2 ABT1 ACAA2 ACACA ACADSB ACADVL ACAT2 ACE ACKR4 ACLY ACOT9 ACSL1 ACSL6 ACSS3 ACTB ACTL6B ACTR1A ACTR1B ACVRL1 ACYP2 ADAM17 ADAM30 ADAMTS1 ADAMTSL3 ADAMTSL4 ADCY3 ADCY9 ADD1 ADGRE5 ADH1C ADH5 ADI1 ADM2 ADO ADORA3 ADPGK ADTRP AFAP1 AGAP1 AGAP2 AGFG2 AGGF1 AGO4 AGPAT5 AGPS AHDC1 AIFM1 AK1 AK2 AKAP12 AKAP5 AKAP6 AKAP9 AKR1A1 AKR7A2 ALCAM ALDH1A1 ALDH5A1 ALDH7A1 ALDOA ALG3 ALG6 ALOX5AP ALOXE3 ALPK1 AMD1 AMDHD2 AMOT AMPD1 AMPH ANAPC1 ANAPC5 ANGEL1 ANGEL2 ANGPT2 ANGPTL4 ANGPTL7 ANKH ANKLE2 ANKMY1 ANKRA2 ANKRD2 ANKRD46 ANKRD6 ANO10 ANO2 ANP32A ANP32B ANXA7 AOAH AOPEP AP1M2 AP1S2 AP2A2 AP3B2 AP5Z1 APAF1 APBB1 APBB1IP APEX2 APLNR APOBEC2 APOBR APOE APOLD1 APTX AQP4 AQP7 ARAP1 ARF1 ARFGAP2 ARFIP2 ARHGAP1 ARHGAP19 ARHGAP24 ARHGAP35 ARHGAP45 ARHGAP5 ARHGEF10 ARHGEF2 ARHGEF5 ARHGEF7 ARID4A ARK2N ARL2 ARL6IP1 ARL6IP4 ARMCX3 ARMCX4 ARMH3 ARNT2 ARPC5L ARPP19 ASAP2 ASB8 ASCC3 ASGR1 ASH1L ASH2L ASMTL ASPM ASRGL1 ASS1 ASTN1 ASXL1 ATAT1 ATF1 ATF5 ATF6 ATG12 ATG2B ATN1 ATOX1 ATP10B ATP1B1 ATP1B3 ATP2A2 ATP5F1D ATP5MC1 ATP5MC2 ATP5PD ATP6AP2 ATP6V0B ATP6V0D1 ATP6V0E2 ATP6V1D ATP6V1H ATP7A ATP7B ATP8A2 ATR ATXN7L3B AUH AURKAIP1 AURKB AVEN AVPI1 AXL AZGP1 B3GAT1 B3GNT2 B3GNT4 B4GALNT1 B4GALT7 B4GAT1 BAALC BAD BAG2 BAG5 BAHD1 BAK1 BASP1 BATF3 BAZ1A BBC3 BBIP1 BBS7 BCAN BCAP31 BCAS3 BCAT1 BCHE BCL2L1 BCL2L10 BCL2L11 BCL9 BCORL1 BDNF BFSP1 BHLHE40 BICC1 BICDL1 BIN3 BIRC3 BIRC5 BLCAP BLMH BLTP3B BMP2K BMX BNC1 BOP1 BPHL BPNT2 BRAF BRD3 BRD8 BRINP2 BRMS1 BRPF1 BTF3 BTG2 BTN2A1 BUB3 BUD23 BYSL BZW1 C11orf24 C11orf68 C19orf53 C1D C1QBP C1QTNF1 C1orf159 C1orf21 C1orf54 C21orf91 C2CD3 C2CD5 C5orf15 C8orf33 CA4 CACNB2 CACNG2 CACNG3 CACYBP CADM4 CALHM2 CALU CALY CAMK1G CAMSAP2 CAMTA2 CAND1 CANT1 CAPN2 CAPNS1 CAPZA2 CASC3 CASP3 CASP9 CASQ1 CAST CAV1 CAVIN1 CAVIN2 CBLN1 CBR1 CBX5 CBX7 CCDC177 CCDC186 CCDC25 CCDC28A CCDC85B CCDC86 CCDC9 CCL11 CCL21 CCL5 CCN2 CCN5 CCNA2 CCNB2 CCNC CCND1 CCNE2 CCNT2 CCP110 CCR4 CCS CCT2 CCT4 CCT5 CCT6A CCT7 CD151 CD180 CD2AP CD3E CD40 CD59 CD74 CD81 CD93 CDADC1 CDC123 CDC20 CDC25A CDC27 CDC37L1 CDC42 CDC42BPA CDC42BPB CDC42EP4 CDC5L CDC6 CDCA4 CDH10 CDH11 CDH13 CDK1 CDK12 CDK2 CDK4 CDK5R2 CDK7 CDKL1 CDKN1B CDKN2D CDKN3 CELF2 CELSR2 CEMIP2 CENPA CENPE CENPF CENPI CENPM CENPN CENPT CENPU CEP131 CEP135 CEP152 CEP162 CEP55 CEP63 CERS2 CERS4 CERT1 CES2 CFAP46 CFH CHCHD2 CHEK2 CHI3L1 CHIC2 CHKA CHMP1B CHMP2A CHMP4A CHPT1 CHST1 CHST8 CHTOP CHUK CIDEC CKAP5 CKMT2 CKS1B CKS2 CLASRP CLCA2 CLCC1 CLCN7 CLDN10 CLDN18 CLDND1 CLIP2 CLSTN1 CLTC CLU CMA1 CMC2 CNDP2 CNGA1 CNIH1 CNKSR2 CNN3 CNNM2 CNOT1 CNOT2 CNOT7 CNOT9 CNP COA3 COASY COG2 COG4 COG5 COG7 COL21A1 COL3A1 COL4A1 COL6A1 COL9A1 COL9A3 COMMD4 COMMD8 COMMD9 COMT COPA COPB1 COPB2 COPG1 COPS3 COPS4 COPS6 COPS7A COPS8 COQ7 COQ9 CORO1B CORT COX11 COX15 COX16 COX5A COX6A1 COX6C COX7A2 COX7C COX8A CPA4 CPE CPLX2 CPNE3 CPNE6 CPSF6 CRABP1 CRABP2 CREB3 CREBBP CREBZF CRIP2 CRISP2 CRISPLD2 CRK CRLF3 CROCC CRTAP CRTC3 CRY1 CRYBG3 CRYL1 CRYM CRYZ CSDE1 CSE1L CSF1 CSGALNACT2 CSNK1A1 CSNK1G1 CSNK1G2 CSPP1 CSRNP2 CSRNP3 CST3 CST6 CTDSPL CTF1 CTLA4 CTNND1 CTR9 CTRL CTSL CTTN CUBN CUEDC2 CUL4B CUL7 CUX1 CX3CL1 CXCL14 CYB5A CYB5R1 CYBC1 CYC1 CYFIP1 CYFIP2 CYLD CYP27B1 CYP2R1 CYP3A4 CYP4F3 CYP7A1 CYP7B1 CYTH1 DAAM1 DACH1 DAG1 DAZAP1 DAZAP2 DBF4 DBF4B DBP DCK DCLRE1B DCN DCPS DCTN5 DCTPP1 DCUN1D2 DCUN1D4 DCXR DDB1 DDIT3 DDIT4 DDO DDR1 DDR2 DDX19A DDX25 DDX39A DDX42 DDX50 DDX60 DECR1 DEK DELE1 DEPP1 DERA DERL2 DFFA DGAT1 DGKA DHFR DHX15 DHX32 DHX34 DHX9 DIAPH1 DICER1 DIDO1 DKK1 DLD DLG3 DLGAP1 DLGAP5 DMPK DMXL1 DNAAF1 DNAAF2 DNAH17 DNAH6 DNAI7 DNAJA1 DNAJA2 DNAJB9 DNAJC13 DNAJC15 DNAJC24 DNAJC28 DNAJC8 DNMT1 DNMT3B DOCK3 DOCK4 DOCK6 DOK2 DOK3 DOLK DPH2 DPH5 DPP6 DRAP1 DRC11 DRC3 DRC4 DRC8 DRG2 DSCAM DSTYK DTYMK DUS1L DUSP12 DUSP2 DUSP3 DUSP7 DVL1 DYNC1I2 DYNC1LI1 DYNLRB1 DYNLT1 DYRK1B DYRK3 E2F4 EBAG9 EBNA1BP2 EBP ECH1 ECHDC3 ECHS1 ECT2 EDF1 EDN1 EDN3 EDNRA EED EEF1A1 EEF1AKMT3 EEF1D EEF1E1 EFCAB11 EFCAB14 EFNB1 EFR3A EFR3B EGFL6 EGLN1 EGR2 EHD2 EIF2S2 EIF4A1 EIF4EBP1 EIF4EBP2 EIF4ENIF1 EIF5 ELAC2 ELF4 ELK3 EMC6 EMC8 EML3 ENAH ENO1 ENTREP1 ENTREP3 ENY2 EPB41L1 EPB41L2 EPB41L3 EPB41L4A EPHX2 EPN2 EPRS1 EPS8L1 ERAL1 ERC1 ERCC2 ERH ERI3 ERICH1 ESD ESPL1 ESRRA ETF1 ETFB ETNK1 ETS2 ETV3 EXO1 EXOSC2 EXOSC4 EXOSC5 EXOSC7 EXOSC9 EXPH5 EZH2 EZR F13A1 FABP3 FABP5 FADD FADS1 FAF2 FAHD2A FAM107A FAM110D FAM111A FAM114A1 FAM120A FAM149B1 FAM163A FAM216A FAM222B FAM32A FAM8A1 FANCC FAS FASTKD2 FASTKD5 FAU FBL FBXL14 FBXO46 FBXO7 FCN1 FCRL2 FDPS FEZF2 FFAR3 FGD2 FGFBP1 FGFR2 FH FHL2 FHL5 FIBP FIS1 FKBP10 FKBP15 FKBP1A FKBP3 FKBP4 FKRP FMNL1 FNDC4 FOXA1 FOXI1 FOXJ1 FOXJ2 FOXJ3 FOXM1 FOXN1 FOXO4 FPGS FPR3 FRMPD4 FRS2 FRY FSCN1 FST FSTL1 FTH1 FTL FURIN FUT3 FXYD1 FXYD5 FZD5 FZD6 FZD9 GAB2 GABARAPL1 GABBR2 GABRA4 GABRA5 GAD2 GAGE1 GAK GAL3ST4 GALE GALNT1 GALNT10 GALNT3 GALNT7 GAN GANAB GAPVD1 GAR1 GATB GATD3 GBX2 GCAT GCC1 GCFC2 GCK GCKR GCLC GCNT1 GDAP2 GDF15 GDI1 GDI2 GEMIN2 GFPT1 GFUS GGCT GGCX GGNBP2 GGT1 GHITM GINS2 GINS4 GJA1 GJA5 GLB1 GLDC GLOD4 GLRB GLRX GLRX2 GLRX3 GLT8D1 GM2A GMFB GNA13 GNAI2 GNB2 GNE GNG10 GNG13 GNG3 GNL2 GNS GOLGA7 GOLGB1 GOLPH3 GPAA1 GPATCH2L GPATCH3 GPC1 GPD1L GPHN GPN1 GPN2 GPN3 GPNMB GPR132 GPR22 GPRASP1 GPRC5A GPRC5C GPS1 GPSM2 GPX1 GRAP2 GRB7 GREB1 GRIN2C GRK2 GRM1 GRM5 GRSF1 GSDMD GSE1 GSTA4 GSTP1 GTF2A2 GTF2E2 GTF2H5 GTF2IRD1 GTF3A GTPBP1 GTPBP2 GTPBP4 GTPBP8 GYG2 GYS2 GZMA H1-2 H2AC6 H2BC11 H2BC5 HACD1 HACD3 HAGH HAND2 HAPLN2 HAT1 HAUS4 HAUS5 HBP1 HCCS HCFC1R1 HCFC2 HCK HCN2 HDAC1 HDAC2 HDAC5 HEATR1 HEATR3 HECA HEMK2 HERC1 HERC2 HES2 HGH1 HIBCH HIC1 HIC2 HIF1AN HIF3A HILPDA HIP1R HIPK3 HK1 HK2 HLA-A HMG20B HMGCS1 HMGN2 HMGXB3 HMGXB4 HMMR HNRNPA2B1 HNRNPAB HNRNPF HNRNPM HNRNPUL1 HOXA3 HOXC11 HOXC6 HOXC8 HOXD3 HP1BP3 HPD HPF1 HPGD HPN HPS1 HPS4 HRH1 HSD17B10 HSD17B11 HSD17B6 HSF2 HSF4 HSPA4 HSPA6 HSPA9 HSPB1 HSPB3 HSPB7 HSPB8 HSPBP1 HSPD1 HSPE1 HSPH1 HTATIP2 HTR1E HTR2A HYAL1 HYAL4 IARS1 IARS2 ICA1 ICAM5 ICE1 ICMT IER3 IER5 IFI16 IFITM2 IFT140 IFT27 IFT56 IFT57 IGBP1 IGF1R IKBKG IKZF2 IL10 IL11 IL15RA IL27RA IL36R IL36RN IL3RA IL6ST ILK IMP3 IMPA1 IMPA2 IMPDH2 INA INAVA ING4 INPP1 INPP5D INSIG1 INSM1 INTS13 IP6K1 IPO7 IPPK IQSEC1 IQSEC2 IRAK1 IRAK3 IRF2BP1 IRF8 IRF9 IRS2 ISG20L2 ISOC2 IST1 ITCH ITGA1 ITGA5 ITGA7 ITGA8 ITGAE ITGAM ITGB1BP1 ITGB1BP2 ITGB2 ITGB3BP ITGB5 ITGB7 ITM2A ITPKA ITPR3 IVL JADE2 JAG1 JAM2 JCHAIN JMJD6 JPH2 JPT1 JUN KANK2 KAT2A KAT2B KATNIP KAZALD1 KBTBD11 KCNB1 KCNC4 KCNH6 KCNIP1 KCNJ2 KCNMB1 KCNMB2 KCNMB4 KCNV1 KCTD15 KCTD3 KCTD7 KDELR2 KDM1A KDM3A KDSR KEAP1 KHDRBS2 KHNYN KIAA0930 KIF14 KIF15 KIF20A KIF20B KIF2C KIF4A KIFC1 KIT KITLG KLF5 KLF7 KLF8 KLHDC2 KLHL23 KLHL4 KNL1 KPNA4 KPNB1 KREMEN2 KRR1 KRT10 KRT18 KRT32 KRT37 KRT6B KRT7 KRT75 KRT9 L3MBTL1 LAG3 LAMP2 LAMP3 LAMTOR2 LANCL1 LARP1 LARP4 LASP1 LATS1 LAX1 LBR LCK LCP1 LDB2 LDLR LDLRAD4 LEP LEPR LGALS4 LGALS9 LHCGR LHPP LIG1 LIG4 LILRA5 LIMCH1 LIN7A LIN7C LMNA LMNB2 LMO2 LMOD1 LMTK2 LONP1 LOX LOXL2 LPAR1 LPAR3 LPCAT1 LPCAT3 LRBA LRP1 LRP10 LRP12 LRPPRC LRRC2 LRRC41 LRRC61 LRRC8B LSM2 LSM4 LSM5 LSM6 LSM7 LSM8 LSS LTBP3 LTBP4 LTN1 LUC7L2 LUC7L3 LY6G6C LYPLA1 LYZ LZTR1 MACO1 MACROH2A2 MAD2L1 MAD2L1BP MAK16 MALL MANBA MAP1B MAP2K1 MAP2K2 MAP2K3 MAP2K7 MAP3K3 MAP3K4 MAP3K6 MAP3K7CL MAPK7 MAPK8IP2 MAPKAPK3 MAPKBP1 MARCKS MARK1 MARK2 MATCAP2 MATK MAU2 MAX MBNL1 MBOAT7 MBP MBTD1 MBTPS1 MC4R MCAT MCM10 MCM3 MCM4 MCM5 MCMBP MCOLN3 MCUB MDH1 MDK MDM2 MDN1 ME1 MECP2 MED13L MED14 MED17 MED6 MED9 MEGF6 MEGF8 MEGF9 MEST MET METAP1 METRN METTL17 METTL25B METTL2B METTL9 MFAP4 MFNG MFSD6 MGAT2 MGAT3 MGP MIA3 MICA MICAL1 MICAL3 MICALL2 MIF MIPEP MKI67 MKRN1 MKRN2 MLEC MLF1 MLLT10 MLPH MLXIP MMP14 MMP15 MMP2 MMP24 MMP27 MMP28 MMP9 MMRN2 MOAP1 MOB1A MOB3B MOG MOK MORC4 MORF4L1 MORF4L2 MOSPD3 MPG MPHOSPH6 MPP1 MPST MPV17 MPZL1 MPZL2 MRM3 MRPL12 MRPL13 MRPL17 MRPL19 MRPL39 MRPL42 MRPL46 MRPL49 MRPS11 MRPS16 MRPS18A MRPS18B MRPS2 MRPS30 MRPS31 MRPS34 MRPS35 MRTO4 MS4A2 MSH6 MSMO1 MST1 MT2A MT3 MTA1 MTA2 MTCH2 MTDH MTERF3 MTG1 MTHFD1 MTHFD2 MTIF2 MTMR12 MTMR3 MTX2 MVP MXRA5 MYBL2 MYBPH MYC MYCBP MYCN MYCT1 MYF5 MYH11 MYH7B MYL5 MYL9 MYO15B MYO16 MYO1C MYO1D MYO9B MYRF MZT2A N4BP2L2 NAA16 NABP1 NABP2 NACA NAGA NAIP NALF2 NAP1L1 NAPA NAT10 NCAM2 NCAPG2 NCAPH NCAPH2 NCDN NCF4 NCOA3 NDC80 NDUFA3 NDUFA5 NDUFA6 NDUFAF3 NDUFB11 NDUFS3 NDUFS4 NDUFS6 NDUFS7 NDUFS8 NDUFV1 NEB NEDD4 NEIL1 NEIL3 NEK11 NEK7 NEK9 NELFA NEMP1 NENF NET1 NETO2 NF2 NFE2L2 NFIX NFKB1 NFKBIB NFU1 NGDN NHLH2 NHP2 NINJ2 NIPAL3 NIPSNAP1 NISCH NIT1 NIT2 NKAIN1 NKX3-1 NME3 NME4 NMT1 NMU NOAZFP NOC3L NOC4L NOCT NOL3 NOP53 NOP56 NOTCH1 NPAS2 NPC2 NPDC1 NPIPA1 NPLOC4 NPM1 NPM3 NPTX2 NPY1R NR2C2 NR2F2 NRDC NRDE2 NRF1 NRIP1 NRL NRXN2 NSA2 NSD2 NSDHL NSFL1C NSMF NSUN5 NT5C NT5DC3 NTM NUDC NUDCD3 NUDT1 NUDT11 NUDT9 NUMA1 NUP188 NUP37 NUP43 NUP50 NUP62 NUP62CL NUSAP1 NVL NXPH3 OAZ1 OCRL OGG1 OLA1 OLFML1 OMD OPTN OR12D3 ORAI2 ORAI3 ORC2 OS9 OSBPL9 OTUB1 OTUD3 OXA1L OXSR1 P2RX7 P3H1 P3H2 P4HA2 P4HTM PAAF1 PACRG PADI2 PAFAH1B3 PAICS PAK2 PALLD PALS1 PAM16 PANK3 PANX1 PAPPA PAQR4 PARL PARP1 PARP2 PARP6 PARP8 PAX3 PBX2 PCBP2 PCBP4 PCCB PCDH17 PCDHA9 PCDHB3 PCLAF PCM1 PCMT1 PCNA PCNP PCSK2 PDCD11 PDCD1LG2 PDCD2 PDE1C PDE3A PDE5A PDE7B PDGFRA PDHX PDIA2 PDIA5 PDIA6 PDLIM5 PDS5A PDSS2 PDYN PDZD7 PDZD8 PEA15 PEMT PES1 PEX10 PEX13 PEX16 PEX19 PEX5L PFAS PFDN1 PFDN5 PFKM PFKP PFN1 PGAM1 PGAP1 PGLS PGM5 PGPEP1 PGRMC1 PHACTR2 PHACTR4 PHB1 PHC2 PHF2 PHF7 PHGDH PIDD1 PIGL PIGO PIGP PIK3C2G PIK3IP1 PIK3R1 PIK3R3 PIK3R5 PIKFYVE PILRA PIM1 PIN1 PIP4K2B PITPNA PITRM1 PKIA PKN1 PLA2G12A PLA2R1 PLAAT4 PLAUR PLCL1 PLD1 PLEKHA6 PLEKHG6 PLEKHH3 PLEKHJ1 PLEKHM2 PLEKHO1 PLK1 PLOD1 PLOD2 PLPP3 PLSCR3 PLXNB3 PMF1 PMM2 PMPCA PMS1 PNMT PNN PNO1 PNP PNPLA3 PNPLA4 PNPO PNRC1 PODXL2 POGK POGZ POLA2 POLE3 POLL POLM POLR1C POLR1D POLR2B POLR2D POLR2G POLR2I POLR2L POLR3D POP1 POP5 POP7 POPDC2 PPA1 PPA2 PPARA PPDPF PPFIBP2 PPIA PPIF PPIL2 PPM1D PPM1H PPP1R11 PPP1R13B PPP1R17 PPP1R37 PPP1R7 PPP1R8 PPP2CA PPP2R1A PPP2R1B PPP2R2A PPP2R2B PPP2R3A PPP2R3B PPP2R3C PPP2R5E PPP3CA PPP4R1 PPP6C PPP6R3 PRAF2 PRCC PRCP PRDM1 PRDM13 PRDX1 PRDX4 PRELID3A PRELP PRIM1 PRKAB2 PRKACA PRKAR1B PRKAR2A PRKCD PRKCG PRKCSH PRKD3 PRKN PRMT1 PRMT2 PRMT5 PRMT7 PRPF19 PRPF4 PRR13 PRR7 PRSS23 PRSS3 PRUNE2 PSAT1 PSG2 PSIP1 PSKH1 PSMA3 PSMA4 PSMA7 PSMB2 PSMB3 PSMB4 PSMB8 PSMD1 PSMD11 PSMD13 PSMD14 PSMD3 PSMD9 PSME1 PSME2 PSME3 PSME4 PSMF1 PSMG1 PSPH PSTPIP2 PTBP1 PTBP2 PTCD3 PTGES2 PTGES3 PTGS1 PTP4A1 PTPA PTPN12 PTPN21 PTPN22 PTPRE PTPRK PTPRU PTTG1 PTX3 PUF60 PUM2 PUS1 PUS7 PVALB PWP1 PXDN PXN PYGM PYGO1 QDPR QSOX1 R3HDM2 R3HDM4 RAB11A RAB11B RAB11FIP5 RAB1B RAB21 RAB27A RAB3A RAB3GAP2 RAB40C RAB4B RAB5C RABGAP1 RAC1 RACGAP1 RACK1 RAD23B RAD50 RAD51 RAE1 RALB RALYL RAN RANBP10 RANBP9 RAP2C RAPGEFL1 RAPSN RASA2 RASAL1 RB1CC1 RBBP4 RBBP7 RBBP8 RBFOX2 RBL2 RBM12B RBM14 RBM15 RBM22 RBM34 RBM41 RBM6 RBM8A RBMS2 RBMX2 RBP1 RBPJ RCC1L RCHY1 RCN1 RCN2 RCOR1 REC8 REEP1 REEP2 REL RENBP REPIN1 RER1 RERGL REST RETREG3 RFC1 RFC2 RFC3 RFNG RFX3 RGL2 RGS16 RGS19 RGS2 RGS3 RHOA RHOF RHOT1 RIBC2 RIDA RIOK2 RLN2 RND1 RND3 RNF11 RNF125 RNF13 RNF14 RNF141 RNF146 RNF167 RNF24 RNF4 RNFT1 RNMT ROM1 ROR2 RP2 RPA1 RPAP1 RPAP3 RPE RPH3AL RPIA RPL11 RPL12 RPL13 RPL13A RPL14 RPL15 RPL17 RPL18 RPL22 RPL24 RPL27 RPL27A RPL28 RPL29 RPL30 RPL31 RPL34 RPL35 RPL36 RPL36AL RPL37A RPL4 RPL41 RPL6 RPL7A RPLP0 RPLP1 RPP14 RPS12 RPS13 RPS15A RPS17 RPS19 RPS2 RPS23 RPS25 RPS27 RPS27A RPS4Y1 RPS5 RPS6 RPS6KA1 RPS6KA6 RPS8 RPSA RRM1 RRM2 RRN3 RRP15 RRP9 RSBN1 RSL1D1 RSRC2 RTF2 RTL8A RTL8C RTN2 RTN3 RTRAF RUNDC3A RUVBL1 RUVBL2 RWDD2B S100A13 S100A2 S100A6 SAE1 SALL1 SAMD14 SAMM50 SAR1A SASH3 SAXO6 SBSPON SCAF11 SCAMP3 SCAMP5 SCAND1 SCAPER SCARB1 SCARF1 SCD SCGB1D2 SCMH1 SCML1 SCML2 SCN3A SCN3B SCN8A SCNM1 SCNN1D SCPEP1 SDC1 SDHAF3 SDHB SDR39U1 SDS SEC11A SEC13 SEC16A SEC24A SEC24D SEC31A SEC61A1 SEC61B SEC62 SECISBP2L SEH1L SELE SELENOW SEMA4D SEMA6D SENP3 SENP6 SENP7 SERINC3 SERINC5 SERPINB2 SETDB1 SEZ6L SF3A3 SF3B2 SFPQ SGPL1 SH2D3A SH3BGR SH3GLB2 SHCBP1 SHISAL1 SHLD2 SIDT1 SIGLEC7 SIGLEC9 SINHCAF SIRT2 SIRT4 SIT1 SIX1 SKA1 SKI SKIC8 SKP1 SLAMF7 SLC11A2 SLC12A6 SLC12A7 SLC15A3 SLC17A5 SLC1A2 SLC1A3 SLC1A6 SLC25A1 SLC25A10 SLC25A15 SLC25A3 SLC25A32 SLC25A6 SLC28A3 SLC2A4RG SLC2A6 SLC30A9 SLC35B1 SLC35G2 SLC37A4 SLC38A1 SLC38A2 SLC38A7 SLC39A4 SLC41A3 SLC43A1 SLC44A1 SLC4A3 SLC66A2 SLC6A11 SLC6A8 SLC7A1 SLC7A10 SLC7A4 SLC8A1 SLC9A1 SLC9D1 SLCO3A1 SLIRP SLIT1 SLPI SMAD2 SMARCA4 SMARCA5 SMARCC1 SMARCD2 SMARCE1 SMC3 SMC4 SMG8 SMPD1 SMPDL3B SMPX SMS SMURF2 SNAP29 SNAP91 SNAPC4 SNCG SNF8 SNPH SNRNP200 SNRNP25 SNRNP70 SNRPA1 SNRPD1 SNRPE SNRPF SNW1 SNX11 SNX16 SNX17 SNX27 SNX6 SOCS2 SOD1 SORBS1 SORBS2 SORBS3 SORT1 SOX13 SOX21 SOX3 SOX9 SPAG5 SPAG7 SPARCL1 SPATA20 SPATA2L SPATS2L SPDL1 SPG21 SPIDR SPON2 SPOP SPOUT1 SPR SPRED2 SPRR1A SPRY4 SPSB1 SPSB3 SPTB SPTBN1 SPTLC2 SQSTM1 SREBF1 SRP72 SRP9 SRPRB SRPX2 SRSF5 SRSF7 SS18 SSBP1 SSNA1 SSR1 SSR4 SSRP1 SSX2IP ST8SIA3 STAG1 STAMBP STK11 STK38L STK39 STMN1 STMN3 STN1 STOM STS STUB1 STX4 STXBP1 STYK1 SUB1 SUCLG2 SUCO SUGCT SULT4A1 SUMO3 SUPT16H SUPV3L1 SUSD4 SUV39H1 SUZ12 SYDE1 SYNDIG1 SYNRG SYPL1 SYT5 TAC1 TACC3 TAF1A TAF6 TAF7 TALDO1 TAPBP TAPBPL TAS2R16 TATDN2 TAX1BP3 TBC1D17 TBC1D5 TBCA TBL2 TBX1 TBX19 TBX21 TBX5 TBX6 TCERG1 TCF7L1 TCIRG1 TCP11L1 TDP2 TDRD7 TEF TEFM TELO2 TENT4A TERF2IP TES TESK1 TESK2 TET3 TEX10 TEX264 TFAM TFAP2A TFB1M TFDP1 TFPI2 TGFA TGFBR3 TGM2 THAP7 THEM6 THOC5 THOC7 THRA TIE1 TIMCC TIMELESS TIMM13 TIMM8A TIMM9 TIMP4 TIPARP TIPIN TJAP1 TJP1 TK2 TKFC TKT TLE1 TLN1 TLR1 TM4SF5 TM7SF2 TM9SF2 TM9SF3 TMCO1 TMED10 TMED3 TMEM106B TMEM109 TMEM11 TMEM126B TMEM147 TMEM151B TMEM158 TMEM161A TMEM187 TMEM231 TMEM35A TMEM40 TMEM47 TMEM97 TMEM9B TMOD2 TMPO TMT1A TMX1 TMX4 TNFRSF12A TNFRSF17 TNFSF14 TNFSF9 TNIP1 TNMD TNNI2 TNNI3 TNNT3 TNPO1 TNS4 TOM1 TOMM22 TOMM34 TOP2A TOP3B TP53 TP63 TPCN1 TPI1 TPM1 TPO TPPP3 TPX2 TRA2B TRAF3IP3 TRAIP TRANK1 TRAPPC2L TRAPPC3 TREX2 TRIB3 TRIM23 TRIM28 TRIM29 TRIM32 TRIM33 TRIM36 TRIM37 TRIM46 TRIM5 TRIO TRIP10 TRIP11 TRIP13 TRMO TRMT112 TRMT2B TRMU TROAP TRPC4 TRPC6 TRRAP TSC22D3 TSNAX TSPAN13 TSPAN14 TSPAN3 TSPAN31 TSPAN32 TSPAN4 TSPAN5 TSPYL4 TST TTBK2 TTC33 TTF2 TTI2 TTK TUBA1A TUBA1B TUBB TUBB3 TUBB6 TUSC2 TUSC3 TUT1 TWF2 TXLNA TXNDC15 TXNDC9 TXNIP TXNL4A TXNRD1 TYK2 TYMS TYROBP U2AF1 U2AF2 UAP1 UAP1L1 UBA5 UBAP2 UBE2A UBE2C UBE2D4 UBE2E1 UBE2S UBE2Z UBE3C UBE4A UBFD1 UBL4A UBP1 UBXN1 UCHL5 UCN UFM1 UGCG UGDH UGP2 ULK1 UMPS UNC119B UNC13A UNC45A UNC5B UNC5C UPB1 UQCR10 URB2 URI1 URM1 UROD USP10 USP22 USP27X USP48 USP49 USP7 UTP11 UTP20 UTP6 UTRN VAC14 VAMP3 VAMP5 VANGL1 VAPB VAT1 VBP1 VCAN VCL VDAC1 VDAC3 VEGFA VEGFD VIM VPS13A VPS26A VPS28 VPS4A VPS4B VPS52 VPS9D1 VRK1 VTI1B WAC WARS1 WASF2 WASHC4 WASHC5 WDR1 WDR12 WDR26 WDR55 WDR6 WDR7 WDR77 WDR82 WHR1 WNT7A WWC3 XBP1 XPO1 XPO6 XPO7 XPOT XRCC5 XYLT2 YARS2 YBX1 YBX3 YIF1A YIPF1 YJU2B YKT6 YLPM1 YME1L1 YTHDC1 YTHDF3 YWHAH YWHAQ ZBTB11 ZBTB14 ZBTB17 ZBTB3 ZC3H11A ZC3H13 ZC3H15 ZC3HAV1 ZC4H2 ZCWPW1 ZDHHC7 ZFAND3 ZFHX3 ZFP36L2 ZFP37 ZFP64 ZFPL1 ZFPM2 ZHX3 ZKSCAN8 ZNF132 ZNF135 ZNF16 ZNF174 ZNF224 ZNF225 ZNF234 ZNF24 ZNF253 ZNF254 ZNF268 ZNF281 ZNF3 ZNF32 ZNF331 ZNF334 ZNF33B ZNF343 ZNF35 ZNF391 ZNF415 ZNF428 ZNF446 ZNF451 ZNF614 ZNF623 ZNF669 ZNF675 ZNF688 ZNF7 ZNF771 ZNF783 ZNF79 ZNF821 ZNHIT1 ZNHIT3 ZNRD2 ZSCAN12 ZSCAN9 ZWINT ZXDC
